Paper: PMC4679618
Source: Rummagene, which extracts columns of genes from supplementary tables. Genes are given as human symbols even where the study used another organism, and not in the table's order.

Column: v1.xml-Table_1-Gene
Genes (9): PDIA3 IL10 NLRP3 HSP90B1 IL18 P4HB HSPA5 IL6 ATF6
